Source: Rummagene, which extracts columns of genes from supplementary tables. Genes are given as human symbols even where the study used another organism, and not in the table's order.

Genes (6): BCOR, BRAF, DIS3, JAK2, JAK3, PLCG1
Column: ott-12-7123.nxml--Gene
Caption: (49.9%), DIS3 (48.4%), BRAF (51.6%), JAK2 (45.1%), JAK3 (49.0%) were mutated in bone marrow (**Table 2**)  Next-generation DNA sequencing of bone marrowBCORPLCG1DIS3JAK3BRAFJAK2

Paper: PMC6730603
